Paper: PMC11459043
Gene lists read by software from the paper's tables and supplementary files (Rummagene). Names were converted to human gene symbols, whatever the organism studied; row order is not kept.

Column: MOL2-18-2541.nxml-Table_1-LYNX
Genes (7): ATM, BIRC3, NOTCH1, RB1, TP53, XPO1, ZMYM3
